Source: Rummagene, which extracts columns of genes from supplementary tables. Genes are given as human symbols even where the study used another organism, and not in the table's order.

Genes (12): PLAC8, C2, C9, C12orf57, C4A, C5, C7, C3, TBL1XR1, C6, BBS9, SUPT20H
Column: 41598_2019_Article_50196.nxml--ID
Caption: overview of all tentatively identified phase I and II metabolites is given in Tables 1–**3**  Identification (ID), methoxyacetylfentanyl and its metabolites as well as elemental composition, exact mass, accurate mass, characteristic product ions, mass errors, and retention time (RT) of the compounds detected in pS9 incubations and in rat urine after oral administrationProduct 1C1C2C3C4C5C6C7C8C9C10C11C12C13C14C15C16C17C18C19C20C21

Paper: PMC6760207
